Paper: PMC5104526
Source: Rummagene, which extracts columns of genes from supplementary tables. Genes are given as human symbols even where the study used another organism, and not in the table's order.

Column: apps.1600075.nxml--Locus; apps.1600075.nxml--Unnamed_0
Caption: elata. All 21 primers amplified successfully in the four congeneric species except P. bipinnatifidus (**Table 3**)  Cross-species amplification information for 21 microsatellite loci in closely related Panax and Aralia species.aLocusS2S6S11S12S13S15S16S17S19S20S22S23S24S25S26S27S30S31S32S33S38
Genes (13): RPS27, RPS16, RPS23, RPS15, RPS17, RPS19, RPS25, RPS26, RPS24, FAU, RPS20, HTR1E, RPS13
